Paper: PMC5859360
Source: Rummagene, which extracts columns of genes from supplementary tables. Genes are given as human symbols even where the study used another organism, and not in the table's order.

Column: fimmu-09-00487.nxml--Antibody
Caption: For surface staining, Fc receptors (FcRs) were blocked using an antimouse CD**1**  List of antibodies used in flow cytometryCD45CD3CD4CD8ICOSPD1CXCR5CD25CD62LCD69CD44IL17AIL4IFNγBcl6FoxP3Fc Block or CD16/32
Genes (10): CD4, CD44, CD69, CD8A, CXCR5, ICOS, IL17A, IL4, PTPRC, SELL
